Paper: PMC2481391 (part 2 of 2)
Gene lists read by software from the paper's tables and supplementary files (Rummagene). Names were converted to human gene symbols, whatever the organism studied; row order is not kept.

Column: pone.0002803.s001.xls-bimorphic-Unnamed_14
Caption: human genome reference sequences (HG18) and were used for the following analyses (Table 1, **Table S1**)  Sequences(4.75 MB XLS)  Click here for additional data file
Genes (1616): CACYBP, NIPSNAP2, UBXN6, JAK1, SCAPER, CBX4, RSU1, JADE1, ZNF638, TRIM36, NMD3, SRR, SCARB2, PEX3, TNFAIP8, SRP54, FAM199X, SAR1B, DDR2, ATXN10, SOCS3, RAB5C, TRAF5, CBX5, CNOT1, MTCL1, ZBTB21, ARIH2, VTA1, RAB10, RRP1B, ADD1, SMAD2, SUV39H1, TOB1, CPNE4, ASH1L, PGM2, RPL37A, ASAP1, ACAP2, SRSF1, SKIC3, APLF, MECP2, CCT7, STAG2, PLEKHA8, BCAR3, CHM, CEMIP2, GIT2, KIAA1958, RPS6KA3, AHNAK, UBP1, AP4B1, RBM4, RO60, SLC1A3, SH3BP5L, TIMM17B, PEX19, FBXO28, ARL4D, DDX17, ATP2B1, PCM1, TENT2, SLC11A2, FUS, RBM23, AREL1, ILRUN, ZNF639, VPS37A, BCL2L13, ARHGAP17, AKAP13, PHF6, SIAH2, VMP1, VPS52, SUMO3, NDUFS8, DYRK4, RNF38, MRTFB, YAF2, ERLIN1, SRRM2, SMNDC1, CYB5R4, UCP2, CPS1, RNF19A, TRIM37, AK2, RAD23B, RGS16, PSMB7, NF1, PECAM1, PYCR1, UBAC2, MIF, NOTCH2, KEAP1, ZXDC, PSMA1, TM9SF2, C8orf34, MSRB2, PAPSS2, LRRC75A, CDK4, RNF130, KPNA4, TXNDC16, BRCA1, CDV3, AZIN1, GTF2H3, GOLGB1, OAZ1, SP1, SLC35A3, KIF18A, UGCG, HS2ST1, ZCCHC7, ATR, SYNE2, ZFP64, RAB8B, PPP4R1, ATP2B4, NCOA6, BRD2, MN1, PCGF5, ELF2, LRPPRC, CSGALNACT1, LSM14A, PIGB, SEC61G, MYBBP1A, RAP1A, PALLD, ARL13B, XPOT, CUL3, ATP5MC2, NEK6, RACK1, MAP2K4, ANXA5, NSD1, FXR1, MTHFD1L, PTP4A1, PDLIM5, ASS1, EIF4A3, NMRAL1, GHITM, PLRG1, COBLL1, ATXN2L, FARP2, EEA1, CLTC, NFKB1, LGALS1, TXNL4B, NOM1, KMT2E, UBR4, AFF1, IPO5, CANX, MSH2, ITGA2, MAPK1, YOD1, TPR, SINHCAF, EIF2B3, RPS6, SKA2, RBM15, UQCRC2, LSM8, SERPINE2, LYPLAL1, MED21, PPP6C, OSBPL1A, SEC31A, RETREG2, SLC39A6, DAB2, TEX15, NELFB, DPY19L4, UQCR11, SERBP1, KHDRBS1, YBX3, RCOR3, HNRNPLL, PDE7A, INPP5F, RCC1, TRABD, LIMA1, TGIF2, BEX3, UNC5B, TSPAN3, FAM20B, ANKRD13C, NINJ1, RNF123, ABL1, PLCG1, EFCAB14, ALDH9A1, NEK3, TAF2, PRDX3, CTSC, MSI2, MED13, DNM2, FBXO30, MYO1C, SETD3, ZNF8, PSMB5, ARV1, TNKS, TBC1D9, SACS, OSBPL8, HNRNPM, UNG, RPL3, LPGAT1, RABEP1, FNDC3B, NPTX1, SRGAP1, FBXO22, UROD, SET, SPAST, MOCS3, COG6, CSNK1G3, CCDC6, PDCD6IP, SLC30A9, SLC20A2, MAT2B, DEPTOR, EXOC7, SRSF3, CRTAP, GFM2, EML4, HNRNPA0, PHF10, RB1CC1, RFWD3, ZBTB17, GTPBP4, LRRC40, AP1B1, ODC1, PGM1, GPRC5A, MPLKIP, APP, TRMT10C, GBA2, BNC2, NDUFA3, MET, CTDSPL, TRAF4, RFNG, HORMAD2, PHF12, KLHL12, FYTTD1, MTCL2, EIF2B1, SEH1L, ZNF451, DDX1, KLHL24, AGFG1, CEP97, XPR1, CHRAC1, GPN1, CYB5B, VCL, PTBP3, ITGB1BP1, SNRNP70, MTRR, CNST, ZNF557, PALMD, NHLRC2, TUFM, AP1AR, RBBP5, TXNIP, IQGAP1, SH2B3, SH3RF1, THUMPD2, CEP350, ZPBP2, SNX17, ATF6, TAB2, SORBS2, PDE4D, CCL5, LRRC8D, POC1A, LYSMD2, CTIF, SSR1, STAMBPL1, DENR, SF3B1, UFC1, FNDC3A, ATG13, SMCHD1, DYM, TMEM263, PRPF19, WIPI2, PSMD4, BTAF1, TMBIM6, ANAPC7, PPP2R5C, BAZ1B, PTER, TEX10, UHMK1, KDM5B, DDIT4, PRSS23, CSDE1, COX7C, ETV6, E2F1, TOMM70, MIER1, DCUN1D4, MCU, UBR7, STXBP5, SLC4A7, HMG20A, GOSR1, CDK13, C2CD2, EGFR, STIL, GSPT1, NDRG1, EML2, SNRPN, FAF2, TOM1L2, CCDC50, LDLRAD4, AGTPBP1, CCDC66, CASP6, EIF3H, POLK, TXNDC5, CCN1, POLE, GNPNAT1, PIK3CB, MCCC2, GNB4, NSMCE2, UBE2J1, AKT3, FURIN, ALG9, PDHA1, COG5, IMMP2L, DNAJC19, VILL, GLT8D2, TMEM59, MUC17, FAM120A, YARS1, ULK2, CNNM3, SYNC, TLN2, MED13L, ORMDL1, EPB41, SLC6A16, PAFAH1B1, NUP155, METTL16, STC2, FASTKD2, PDK1, RNPS1, OSGIN2, TOPBP1, LAMA1, LARP6, ZFR, XPNPEP1, ODF2, LANCL1, PPP2CA, MRPL10, ODR4, ADPRS, RBBP6, MRPL30, GPBP1L1, TXLNA, PRKG1, PTDSS1, MTPN, DENND5A, LRRFIP1, MFAP3, TUBD1, HMGCL, SLC2A1, LRMDA, TMEM184B, ZBTB11, GNG12, INO80, COG2, CALU, DHX40, ZNF687, ABI1, SND1, HSF2, AGO1, EIF4G3, HNRNPUL1, ACSL3, PSMB4, CDC42EP1, AASDH, CRIM1, RPS6KB2, STAU2, UNC50, DNAJC21, ZYG11A, CNOT8, PUF60, KLHDC3, AMD1, LUZP1, LMNB2, BTBD3, BKGD, PEX13, ATP6V1A, DENND1A, GTSE1, MARS2, KLF6, VPS35, CDC50A, PRPF18, TMEM107, TIMM44, PAK2, CARMIL1, SLC25A23, C1orf198, STX12, PRDM2, TFRC, SELENOI, SCAF4, TNPO1, ARSB, CREBL2, ARHGAP35, ZNF12, WARS1, SLC38A1, MED15, S100PBP, PRTG, POGZ, RABGGTB, OTUB1, TNPO3, SQSTM1, MEF2A, HAUS2, ANP32E, PHLPP2, GPR180, NRAS, CKAP5, ADRA1B, DNAJB1, DICER1, MTX2, KBTBD8, PDXK, FLOT1, HNRNPH1, CD99L2, ATP11B, FAM216A, GTF3C2, TUBGCP3, PI4K2B, WASL, BRAF, WIPF2, COPB2, POLR1B, PRDX4, DUSP23, ITCH, PDS5B, PBRM1, GUCY1A2, AUP1, ITPRIP, PPIF, STK4, FOXJ3, SLC18A2, CDC25A, NR2C2, DNMT1, NIPA2, ZNHIT3, TRIB3, TIPARP, STAU1, ETHE1, BOD1L1, TIAL1, MATR3, PUM2, TMED5, ARHGAP30, SPTLC1, TMEM126A, LCLAT1, NKIRAS1, EIF4A2, ZNF106, GNL3, DEK, DCTD, PPA2, PRSS21, HDHD5, FYN, CAPRIN1, CENPE, MGME1, PPP2R1B, AFAP1, MCPH1, MFN2, VAMP3, MBP, ASPM, TPGS2, MOB1A, YTHDF2, GLO1, ZBTB44, CRNKL1, GFM1, EXTL2, AJUBA, ZNF644, AFF4, TCF12, KLHL5, TTC3, DNASE2, ILK, SLC35G2, SHC4, G3BP2, NIT1, RNF139, MAGEA11, INPP4B, ZMPSTE24, FAR1, PCGF3, DSP, KCTD20, CACUL1, SMG7, STK38L, RPS10, TSNAX, PDE8B, GLG1, PVR, EHMT1, FANCL, DDB1, KDM2A, CDYL, SCYL1, XRCC5, SLC16A1, NUCB2, DCBLD2, SLC35F6, NDUFA9, C1QTNF6, YIPF4, UTP25, TMEM39A, CSNK1D, COMMD6, EXT1, SLC38A2, PPP6R3, PSME4, NACA2, FTL, B4GALT1, RASGRP1, GTPBP1, NADK, RASA2, LNPK, VIM, POLE3, GNAI3, TSN, ERBIN, CEP192, AHR, L1CAM, VHL, BOD1, INTS10, FANCI, PKN2, CFDP1, HSP90B1, CYLD, SUV39H2, PHYH, CAPN15, TENT4A, ITGB3BP, CYTH1, ME3, AP3M1, PDCD4, TCAIM, GOLPH3L, GBF1, FAM76B, BTBD1, TMPO, SLC13A4, DCC, LAMP2, PHF3, ERCC6L2, DPM1, NUP54, NUSAP1, CBL, GTF2B, KLHL26, SKAP2, DMXL1, BIRC2, CORO1C, GLB1, PSMD6, NECAP1, TPD52, RCBTB1, USP33, COPB1, ZRANB2, RAB11FIP2, DMXL2, CTNNAL1, HSPB8, ARHGEF12, TARS2, WRNIP1, MMUT, NAB2, PRRC2C, WDR6, PRPF8, SHPRH, ARMC6, DHX32, TBL1XR1, NET1, SUPT20H, TMEM109, UROS, TIGAR, HYCC1, NR3C1, RBM15B, TBL1X, SOAT1, COX6C, ESYT2, CALCOCO1, NCEH1, TGDS, RRM2, SPRYD7, TARBP2, GCFC2, SETD4, TFIP11, MTA2, ZDHHC5, MMS19, INTS8, MOB3B, ERC2, SLC7A11, DKC1, ZNF410, CBLL1, TRAPPC3, RAP1GDS1, DOLK, KLHL23, JAGN1, SMAD4, GATAD2B, RFTN2, BRWD1, MMGT1, RXRB, BPTF, NDUFAF3, NLN, TECPR2, REEP3, WBP2, ZNF473, MAP4K5, SMG1, SUCO, RPL17, PSMA5, ZYX, ATP2A2, SHOC2, TMEM106B, REXO2, NUP98, NENF, RPL29, SLC39A10, SNX13, NEK2, SPTLC2, RASGEF1A, CD46, WDFY1, EDEM1, JUN, CAD, ZBTB20, LARP4B, TARBP1, ZC3H11A, CYBRD1, PIM3, ZXDB, MTR, DNM1L, ZNF280D, PICALM, BLTP3A, NRP2, MIB1, GTPBP2, TCIM, RIOK3, MED1, RPL13, WDR82, NIPA1, COA4, N4BP1, OSTM1, WDR45B, DMAC1, MIS12, PLEKHA1, UBE2D2, SLC38A6, GMFB, ALG14, NPR3, BMPR1A, ZWILCH, MDFIC, CD164, SNX24, TXNRD1, SREK1IP1, RPL13A, EFTUD2, MIGA1, DCUN1D2, PLSCR1, SENP2, RBL2, DDX5, SON, CAPN7, RPL27, PLAG1, PDE2A, WASHC5, SUPT6H, UACA, FBRS, SLC39A12, UBQLN1, ITFG1, MTURN, CTDSP2, MRPS35, UBA1, BEND7, PHF23, PPARA, SMG5, MAP4, SLC6A15, FRAS1, RRAGB, NDUFA1, MNAT1, SLC45A3, SLC25A24, SMARCAD1, ATP11A, ZCCHC14, SNTB1, CDK16, BTG3, ASB3, MAP3K13, SCRG1, BSG, ARMC1, G3BP1, HSPA9, TAX1BP1, TWSG1, EIF2A, YWHAG, PSMA4, MAP3K8, EIF5B, CDC27, ACOX1, POLR2J, TTC33, HNRNPF, OGA, CAMSAP2, CDK17, TMEM230, LINGO2, BCLAF1, CEP290, DDX47, PLXNB2, ARSG, ADAM17, PPP3R1, NIPBL, SHMT2, ASNS, TMTC3, PCBP1, MPP3, TRPM7, PDS5A, CDC16, IPO11, ASXL1, CCNB1IP1, EXO1, ENAH, EWSR1, YTHDF3, FERMT2, CEBPG, TBC1D31, THAP2, NFE2L2, PPP1CC, NDC1, ZDHHC17, GSDME, PAICS, DCAF5, LIG4, SSR3, RPRD1A, NAP1L4, ZNF564, HACD2, CUL5, CHTOP, ATL2, CEBPB, GJC1, TGFBR1, DCAF10, LMBR1, WAC, COMMD8, LRRC8B, SOCS6, CDKN2D, NCOR1, CD2AP, CDKN1B, CD81, FOXN2, APPL1, AHCYL1, TAF1D, PIK3C2B, LMAN1, SREBF2, STK40, MLEC, UMPS, TM9SF3, ICMT, RUNX2, SUPT7L, BUB3, TNRC6A, PAN3, CSTF2, ROCK2, NDC80, AKAP10, DAP3, PELP1, ABCG2, SARNP, PRUNE1, RALY, KANSL1, MLLT10, EIF2AK4, NPLOC4, KANK1, ANKRD17, KPNA6, MBNL1, PRKACB, SMC1A, TMEM115, AAAS, CCNB2, RBM22, LIFR, KLF9, GRIPAP1, PANK3, PLS3, RPS23, XIAP, MED30, KPNB1, LEPR, TTF2, UBE2I, PCBP2, CTH, GLUL, RC3H2, ZKSCAN1, CWF19L1, URB2, ENPP1, DDX46, TUBB4B, UBE2A, PPA1, MCM4, METTL5, DCTN4, UBE3C, YIPF6, GCH1, USP1, TRNT1, ST3GAL2, OSBPL9, PURB, SAT1, S100A10, CCNG1, AGPAT3, GUCD1, MALT1, MAF1, ZDHHC7, GUF1, AP5M1, BIRC6, C9orf72, CNOT6, CHST12, LAMP3, PRKAR2A, TAF9, TNKS2, TXLNG, RHOB, IGF2BP3, STAT1, CEBPZ, SUPT16H, CREB3L2, ELAVL1, BAG3, LRIG2, NAA35, PA2G4, KHNYN, CDK2, ZMYM1, DNTTIP2, COPG1, MEGF11, FBXO11, ABTB2, SLU7, SLC44A2, TRIM23, COG3, ATP5F1A, MXD4, NUP58, SDC3, TM4SF1, CNBP, PTK2, PLK2, SLC1A5, RAD51B, GALNT7, RPL30, RPN2, ADAM9, MCM5, CCDC18, DCXR, WSB2, ITPR3, NCOA3, RPS18, NUCKS1, SRSF7, SRSF11, KLF11, DYNC1LI2, NOP58, ANO6, RNF44, EMC1, GNPTAB, TPD52L2, ZFP91, STT3A, SRPK1, ABLIM1, SH3PXD2A, ALG8, ZFAND1, RTN3, GAB1, TJP1, VAPA, JOSD1, SLC7A1, RPS12, DDX50, NIBAN1, NDUFB2, RNF103, RAB11A, GTF3C5, AGBL2, GAGE1, ADCY3, DDAH1, DVL3, ATP6V1C1, NFIA, DHTKD1, RCN2, SOCS4, IFT25, TMED2, PROSER1, PARP4, SLC30A1, TGOLN2, ENG, NDRG3, TRIM28, JKAMP, DTX3L, SHTN1, SERINC1, AMOTL2, FASTKD4, RTKN2, EAPP, SNRPA, TRAP1, TMEM268, IFRD1, USP39, COL4A2, RPF1, ME2, PRR11, YME1L1, FBXL20, PSMG1, DLGAP1, EIF2AK2, PLCL1, METAP1, CHUK, IARS2, KDM3B, SLC7A5, SMUG1, HMGB2, RERE, SYPL1, KLF4, AVL9, PCNX1, STK24, EIF1, MRPL40, STOML2, CSE1L, GNS, COG4, EZH2, MYC, SERINC3, PRPF31, DTL, ANKRD13A, RSBN1, LDHA, NFX1, ARF1, SMYD2, HNRNPU, EIF4G1, MAD2L2, CTCF, ASAP2, MTMR2, BAZ2A, EP300, MANBA, EIF3A, CNOT4, ANKRD11, WRN, MTMR12, RSRC1, ADAR, MAGEA3, CDK2AP1, RFC5, XPO4, MEOX1, ATP1A1, ARFGEF2, TEX261, LRBA, NFE2L1, RBX1, ADARB1, CDC73, PIP5K1B, SGMS1, PAPOLA, KANSL2, RBM39, ETV5, PRKAR1A, TESK2, CD59, RAP2C, PPT1, PTPRC, STAM2, EXOC5, MTMR1, CMTM4, PATJ, UBXN7, MTO1, EPRS1, FADS1, FBXO27, SLC1A4, SLC30A6, PSME2, PPP1CB, DUSP2, CTDSPL2, KIF13A, ACBD5, ARPP19, LGMN, COQ10B, TOMM20, SLC39A1, KAT2A, BLVRB, TFCP2, INTS9, ITPR1, CTNNB1, NUP214, FNBP1, TNRC6B, PJA2, EFEMP1, FSTL4, RAPH1, PDE3A, PKNOX1, ADAT1, CIAO1, TBC1D4, MAP3K15, ZNF148, NEDD9, NCOA2, TKT, FH, KBTBD6, TSFM, CELF1, STX16, ADGRA3, SMARCA4, B3GALNT2, PAPPA2, NDST1, SF3B3, TMEM33, LAPTM4B, ACSL5, PAWR, FKTN, POT1, ARCN1, SPRY1, CSNK1A1, GFPT1, OSBPL2, VPS13A, PPM1G, CAV2, CUL4A, WEE1, CALD1, RCL1, DOCK7, UTP15, ADNP, NLK, SLC18B1, N4BP2, FSD1L, BAZ1A, CHMP4A, WDR47, PTPN12, ATF7, ATRNL1, UCHL3, HSPA4, PTPN14, TRAPPC10, PTTG1IP, BASP1, SNRPE, DCAF12, PPP1R15B, ANKFY1, DLD, ACTN1, GPSM2, SIRT1, BLTP2, NUP42, C21orf58, LACTB2, BRCA2, NUP85, TUT4, COPZ1, ARF3, PSD3, PPM1K, WDR41, NCOA7, C11orf24, DOCK1, SNAI2, TRIM2, FEM1C, FOCAD, ABL2, MAPK14, CHAC1, GRK2, LIN9, ARK2N, ATRN, BCL9, TUT7, ZNF227, KNL1, TBC1D23, GOLGA1, NFAT5, CLPTM1, CPSF6, PCIF1, GOLPH3, CYRIB, ZNF664, XPO1, MED14, ATP2C1, ELOA, IREB2, SLC35F5, TXNDC11, TTC21B, TSC22D1, CCT3, CPSF2, LARP1, USP6NL, UBE2W, CRTC3, CEP55, RALGAPB, ETFA, ARMC8, UBE2T, XRN1, WDFY3, NUP153, NT5E, PAK1IP1, SLC35B2, SERP1, NDUFS2, ZFX, CCNC, SURF4, CLOCK, TSPYL1, PLD1, ZZZ3, KIZ, TTF1, GAPVD1, KLHDC2, LITAF, OLA1, CENPU, NUP205, WDR33, UBAP1, SLC16A6, ENO1, USP14, CCAR1, AFMID, C1QL3, HACL1, ARIH1, RPS9, MCM2, MAP3K20, DDX3X, TSPAN13, PRP4K, SLC30A7, EXOC2, FEM1B, DHRS7, RNGTT, DIP2B, XBP1, TMX4, CYP1B1, MDM4, ANXA3, HNRNPD, SMOC1, PTBP2, TOR1AIP2, ADPGK, BLOC1S6, NHS, ZBTB1, RICTOR, HROB, ADARB2, ZBTB47, MPV17, SDE2, PNRC1, ESYT1, TIMM21, SDHB, CAPN9, PDK4, EIF4G2, QKI, UBR5, IMPDH2, FBXL5, RAPGEF2, ITGAE, ITSN1, PPP2R3C, DUSP1, ADIPOR2, PCMTD1, GART, UBE4A, FBXO33, YAP1, ATP5F1B, KIFC3, COPA, VPS18, GGNBP2, TCERG1, AHSA1, WASHC4, SLF2, ANKRD26, SF3A1, PPP2R5E, WDR48, CSNK2A1, ATXN1, RAB21, NUP188, DCP2, CPNE7, RNF2, DNAJC10, KLF10, SWAP70, WARS2, UBE2G1, TRA2B, OSBP, THOC6, KLHL18, LAPTM4A, ANXA7, IL4R, NOL11, DAG1, ATP6V1D, PXK, CAND1, CAB39, CUL1, POLA2, CAST, ELP3, CREG1, PTPN11, NF2, PCED1A, AHI1, HMGN4, VCPKMT, USP16, SVIL, TEAD1, WTAP, LIPA, RAVER2, COPS3, HPS3, ARL5B, MCMBP, ARID4B, NME1-NME2, RPL6, FOXE1, SFXN1, IRF2BP2, AMOTL1, SGK1, CDC42BPA, DST, DGKD, WDR83OS, ZFAND3, SLC25A32, ADAM10, WDR1, OCRL, SLC12A2, CD47, TARS1, SENP5, YWHAZ, EIF4A1, DCLRE1C, C18orf21, PAPOLG, SLC3A2, APBB2, ZDHHC13, WDR26, CRLS1, SENP1, TMEM126B, CMC2, XPO5, TGS1, EIF3E, ABCC4, ATM, USP9X, NDUFS1, SNU13, TRAPPC12, DNAJB11, VGLL4, IL6ST, AGPAT5, CACHD1, CMPK1, YY1AP1, MYO1B, EEF2, POLR2A, CCNK, CEPT1, RAD1, GPI, STAT3

Column: pone.0002803.s003.xls-Distribution-Supplementary_Table_3_The_3_end_distribution_of_histone_3_ESTs
Caption: the 3′ end of their corresponding full-length sequences (Table 3, Figure 2, Figure S1, **Table S3**)  The 3′ end distribution of histone 3′ ESTs.(0.11 MB XLS)  Click here for additional data file
Genes (42): H3-3A, H3C4, H4C16, H4C5, H2AC6, H1-2, H2AC11, H3C2, H3C1, H4C3, H1-6, H2AC8, H4C8, H2AC14, H2AC13, H3C3, H3C8, H2AC18, H1-5, H2AC15, H2BC11, H3-3B, H2BC15, H2AX, H2AC17, H2AC20, H4C12, H4C9, H4C15, H3C10, H2AC4, H2BC9, H3C7, H2BC5, H1-4, H4C2, MACROH2A1, H2BC3, H4C1, H4C11, H3C6, H1-10
